Source: Rummagene, which extracts columns of genes from supplementary tables. Genes are given as human symbols even where the study used another organism, and not in the table's order.

Genes (10): C3, SUPT20H, C7, C2, PLAC8, C5, C9, C4A, C6, C12orf57
Column: v1.xml-Table_1-Variable

Genes (9): C4A, C2, C9, C5, C6, C3, SUPT20H, C12orf57, C7
Column: Web_Material_uuag027.docx-0-Unnamed_0

Paper: PMC13727134
